Paper: PMC6749001
Source: Rummagene, which extracts columns of genes from supplementary tables. Genes are given as human symbols even where the study used another organism, and not in the table's order.

Column: 41467_2019_12174_MOESM13_ESM.xlsx-Sheet1-Unnamed_4
Caption: gene set of the four traits. Among the 137 tail development-related genes (Supplementary Table 1**9**)  Supplementary Data 9
Genes (25): ANKRD13A, AXIN1, CBX7, CDH8, COL9A3, CPE, ERCC1, ERCC2, ERCC5, FGF21, GHRH, JARID2, KDM4B, MAP3K7, MOSPD1, NALCN, NOTO, NRTN, PPP5C, PTPN11, SFN, SMPD3, TRNP1, TRPV4, WDR62

Column: 41467_2019_12174_MOESM13_ESM.xlsx-Sheet1-Unnamed_5
Caption: gene set of the four traits. Among the 137 tail development-related genes (Supplementary Table 1**9**)  Supplementary Data 9
Genes (24): ANKRD13A, AXIN1, CBX7, COL9A3, CPE, ERCC1, ERCC2, ERCC5, FGF21, GHRH, JARID2, KDM4B, MAP3K7, MOSPD1, NALCN, NOTO, NRTN, PPP5C, PTPN11, SFN, SMPD3, TRNP1, TRPV4, WDR62

Column: 41467_2019_12174_MOESM10_ESM.xlsx-Sheet1-Unnamed_6
Caption: deletions and 8 insertions located in the coding sequences of 32 genes (Supplementary Data **6**)  Supplementary Data 6
Genes (22): BICRA, CCDC40, CLCN3, DECR2, EXOSC10, FBF1, IL20RB, LRTM3, NMNAT3, P2RX7, PDIA2, PPP1R15A, PTK6, RTEL1, RUVBL2, SLC17A9, TARDBP, TCEA2, TCFL5, UNG, VPS33A, ZNF563

Column: 41467_2019_12174_MOESM10_ESM.xlsx-Sheet1-Unnamed_7
Caption: deletions and 8 insertions located in the coding sequences of 32 genes (Supplementary Data **6**)  Supplementary Data 6
Genes (22): BICRA, CCDC40, CLCN3, DECR2, EXOSC10, FBF1, IL20RB, LRTM3, P2RX7, PDIA2, PPP1R15A, PTK6, RTEL1, RUVBL2, SLC17A9, TARDBP, TCEA2, TCFL5, TMA7B, UNG, VPS33A, ZNF563

Column: 41467_2019_12174_MOESM12_ESM.xlsx-Sheet1-Unnamed_10
Caption: least one brain region. When overlapping the 17,000 ASSVs with these ADEs, we identify **8**  Supplementary Data 8
Genes (49): ACO2, ACSL1, ACTR5, ATP4B, CDH26, CDH4, CERK, CLIP1, CYP4F3, CYTH1, DIDO1, DNAH17, EFNB2, EXOC6B, FBLN1, GABRA6, GLT1D1, GPC6, HDAC9, ITSN2, KDF1, KHDRBS3, KIAA1549, LIN7A, MASP2, MLXIP, MNAT1, NALCN, NEDD9, PDE1A, PHACTR3, PHF21B, PPFIA2, PRKCH, RNF157, SLC15A4, SLC17A9, SNU13, ST3GAL1, TAB1, TBC1D16, TBC1D22A, TLN2, TMEM132B, TMEM132C, TTLL1, UBALD2, USP36, ZC3HAV1

Column: 41467_2019_12174_MOESM8_ESM.xlsx-Sheet3-Unnamed_3
Caption: Using the above strategy, we detected 17,000 candidate ASSVs after the filtering (Methods), including 13,**4**  Supplementary Data 4
Genes (1579): A4GALT, AACS, AADACL3, AADACL4, AAK1, AANAT, ABCB5, ABCB9, ABCC4, ABHD16B, ABHD17A, ABTB3, ACACB, ACAD10, ACAD11, ACADS, ACO2, ACOT7, ACOX1, ACP3, ACRBP, ACSL1, ACSM4, ACSS3, ACTR5, ACTR6, ACYP2, ADAM17, ADAM29, ADAMTSL5, ADCK2, ADCY3, ADD2, ADGRE2, ADGRE3, ADGRE5, ADGRG3, ADGRG5, ADGRL1, ADIG, ADPRHL1, ADRA1B, ADSL, ADTRP, AFMID, AFTPH, AGPAT2, AGTRAP, AHDC1, AJAP1, AKAP8, AKAP8L, AKIRIN2, ALDH1L2, ALDH2, ALKBH6, ALLC, ALMS1, AMDHD1, ANAPC13, ANAPC5, ANAPC7, ANKRD13A, ANKRD24, ANKRD27, ANKRD37, ANKRD6, ANKS1B, ANO2, ANO4, ANO5, ANTXR1, ANXA10, ANXA4, AP2A1, AP2S1, AP3D1, APAF1, APBA3, APC2, APELA, APLF, APLP1, APOBEC1, APOBEC3A, APOBEC3C, APOBEC3D, APOBEC3G, APOBEC3H, ARFGAP1, ARFGAP3, ARGLU1, ARHGAP25, ARHGAP33, ARHGAP35, ARHGAP40, ARHGAP8, ARID1A, ARID3A, ARL2BP, ARMC7, ARMC8, ARPC3, ARRDC5, ASAP2, ASB3, ASB5, ASF1B, ASXL3, ATCAY, ATF5, ATP10B, ATP11A, ATP1B3, ATP2A2, ATP2B1, ATP2C1, ATP4A, ATP4B, ATP5F1D, ATP5PD, ATP6V0A2, ATP6V0A4, ATP6V0D1, ATP6V1C2, ATP6V1E2, ATP8B3, ATR, ATXN1, ATXN10, ATXN2, AXIN1, AZU1, B3GNT4, B4GALT6, BACH2, BAIAP2, BAX, BBC3, BCL7A, BEST2, BFSP1, BFSP2, BHLHE23, BICDL1, BICRA, BIK, BIRC5, BIVM, BLCAP, BLTP3B, BPI, BRAF, BRD4, BRI3BP, BRME1, BSG, BSPH1, BTBD2, C12orf42, C12orf75, C12orf76, C13orf46, C14orf39, C19orf53, C1D, C1QTNF1, C1QTNF2, C1R, C1RL, C1S, C1orf167, C2orf42, C5AR1, C5AR2, C6orf52, CA11, CA6, CABLES2, CABP1, CABP5, CACNA1A, CACNA1I, CACTIN, CALR, CAMKK2, CAMTA1, CANT1, CAP2, CAPN15, CAPNS1, CARD14, CARD8, CARS2, CASK, CASKIN2, CASP14, CASP3, CASP8AP2, CASZ1, CATSPERD, CBFB, CBR4, CBX7, CBY1, CC2D1A, CCDC102A, CCDC110, CCDC134, CCDC175, CCDC178, CCDC187, CCDC40, CCDC59, CCDC60, CCDC62, CCDC63, CCDC8, CCDC85A, CCDC9, CCDC92, CCER1, CCL17, CCNG1, CCNJL, CCT4, CCT7, CD163, CD163L1, CD22, CD27, CD300A, CD300LF, CD4, CD9, CDC34, CDH11, CDH26, CDH4, CDH8, CDK17, CDK2AP1, CDKN2AIP, CDPF1, CDR2L, CDV3, CEBPA, CEBPG, CELF5, CELSR1, CENPO, CENPS, CENPU, CEP104, CEP131, CEP290, CEP63, CEP70, CEP83, CEP89, CERK, CERKL, CETP, CFAP206, CFAP251, CFAP263, CFAP54, CFAP61, CFAP97, CHADL, CHAF1A, CHD4, CHD5, CHMP6, CHRNA4, CHST11, CHST8, CILP, CIMAP1D, CIROZ, CIT, CKM, CLCN3, CLCN6, CLDN10, CLDN22, CLEC17A, CLEC2L, CLEC4C, CLHC1, CLIP1, CLIP3, CLN6, CLPX, CLSTN1, CLSTN2, CLYBL, CMKLR1, CNN2, COL20A1, COL4A2, COL6A5, COL6A6, COL9A3, COLEC11, COMMD1, COPS7A, COQ5, CORO1C, CORO2B, COX6A1, COX6B1, CPE, CPNE4, CPSF3, CRADD, CREB3L3, CRX, CRY1, CSDC2, CSNK1G1, CSNK1G2, CTCF, CTIF, CTNNBIP1, CTNNBL1, CUL4A, CUX2, CYB5R3, CYGB, CYP4F12, CYP4F22, CYP4F3, CYP4F8, CYP4V2, CYTH1, CYTH2, DAAM1, DACT3, DAND5, DAOA, DAPK2, DAPK3, DAZAP1, DBR1, DCDC2C, DCN, DCUN1D2, DDX1, DDX17, DDX28, DDX39A, DDX55, DECR2, DEK, DENND2A, DENND4A, DENR, DEPDC4, DESI1, DFFB, DHDH, DHPS, DHRS3, DHX34, DHX35, DHX37, DIABLO, DIDO1, DIRAS1, DISP3, DMC1, DMD, DMKN, DNAH10, DNAH11, DNAH17, DNAI2, DNAJB1, DNAJB7, DNAJC10, DNAJC11, DNAJC13, DNAJC3, DNAJC5, DNAJC8, DNASE2, DOCK9, DOHH, DOT1L, DPEP2, DPP7, DPP8, DPP9, DPPA3, DPY19L3, DRC10, DSC1, DSC2, DSG1, DSG2, DSG3, DSG4, DSN1, DTD1, DTNA, DTNBP1, DUS2, DUS3L, DUSP19, DUSP6, DYM, DYNLL1, DYSF, DZANK1, DZIP1, DZIP1L, E2F6, E2F7, EBI3, EEA1, EFCAB6, EFNA2, EFNB2, EHBP1, EHD2, EIF2B1, EIF4A3, ELOVL2, ELSPBP1, EMG1, EML2, EMP3, ENDOV, ENGASE, ENO1, ENO2, ENPP6, ENPP7, ENTHD1, EP300, EPB41, EPHB1, EPHX3, EPYC, ERCC1, ERCC2, ERCC5, ERLEC1, ERP29, ESPN, ESRP2, EVPL, EXD3, EXOC3L2, EXOC6B, EXOC7, EXOSC10, EYA3, F10, F11, F7, FABP6, FAIM, FAM149A, FAM222A, FAM227A, FAM234A, FAM76A, FAM8A1, FARP1, FARSA, FAT1, FBF1, FBLN1, FBXL16, FBXO11, FBXO2, FBXO41, FBXW8, FBXW9, FEM1A, FEM1B, FERD3L, FFAR3, FGD6, FGF14, FGF21, FGF22, FGR, FHOD1, FKRP, FOXA3, FOXJ1, FRZB, FSD1, FSHR, FSTL3, FSTL5, FTO, FUT2, FUT6, FUZ, FXYD5, FXYD7, FZR1, GAA, GABRA1, GABRA6, GABRB2, GABRG2, GADD45GIP1, GALK1, GALNT7, GALNT8, GALNTL6, GALR2, GAMT, GAPDHS, GAREM1, GAS2, GAS2L3, GAS6, GATA5, GATC, GCDH, GCN1, GCNT2, GET3, GFOD1, GFOD2, GFPT1, GGA3, GHRH, GID8, GIPC1, GIPC3, GIPR, GIT2, GJA10, GK, GK5, GLT1D1, GLT8D2, GLTP, GMCL1, GMEB1, GMEB2, GMPR, GNA11, GNA15, GNB3, GNG7, GNG8, GPATCH1, GPATCH3, GPC3, GPC4, GPC5, GPC6, GPHB5, GPM6A, GPN2, GPR135, GPR157, GPR18, GPR34, GPR42, GPX4, GRAMD1A, GRAMD4, GRAP2, GRB2, GRHL1, GRIN2C, GRIN2D, GRIN3B, GRK1, GRTP1, GRWD1, GTF2H3, GTSE1, GYS1, GZMM, H3-3B, HACD3, HACL2, HAL, HAMP, HAUS5, HCAR1, HCAR3, HCFC2, HCN2, HCST, HDAC9, HDGFL2, HECTD4, HERC1, HID1, HIF1A, HIF3A, HIP1R, HIPK2, HIVEP1, HMG20B, HMGN2, HMMR, HNF1A, HOOK2, HPCAL1, HPD, HPF1, HPN, HPRT1, HRH3, HRK, HS6ST2, HS6ST3, HSD11B1L, HSPB6, HSPB8, HVCN1, ICMT, IFT56, IFT81, IGDCC3, IGDCC4, IGFL1, IGFL2, IGFL3, IGFL4, IGSF1, IL1RAPL1, IL20RB, IL27RA, IL40, IL4I1, INAFM1, ING4, INTS14, IPO5, IQCH, IRF2, IRF2BP1, ITGA11, ITGA4, ITGB1BP1, ITGB4, ITGBL1, ITPRID2, ITSN2, JARID2, JKAMP, JMJD6, JPT1, JSRP1, KCNA6, KCNAB2, KCNH5, KCNK12, KCNQ2, KCNS3, KCTD19, KCTD2, KDELR1, KDF1, KDM1B, KDM2B, KDM4B, KDM7A, KERA, KHDRBS3, KIAA0930, KIAA1549, KIAA1755, KIDINS220, KIF13A, KIF16B, KIF1B, KISS1R, KITLG, KLHL14, KLHL2, KLHL21, KLHL29, KLKB1, KLRG2, KMT5A, KNTC1, KPTN, KRTDAP, KSR2, KY, L3HYPDH, L3MBTL2, LAMA5, LAMP1, LBP, LCA5L, LCAT, LDAH, LDLRAP1, LGI4, LIG1, LIN7A, LINGO3, LIPG, LLGL2, LMNB2, LMTK1, LMTK3, LONP1, LPAR5, LPCAT3, LPIN1, LRFN3, LRG1, LRP2BP, LRRC23, LRRC36, LRRC43, LRRC9, LRTM3, LSM14B, LSM7, LSR, LTA4H, LTBR, LUC7L2, LUM, LZIC, MAD2L2, MADCAM1, MAG, MAGEB1, MAK, MAMSTR, MAN1C1, MAN2B1, MANBAL, MAOA, MAOB, MAP2K1, MAP2K2, MAP2K5, MAP3K7, MAPKAPK5, MARCHF1, MARK4, MASP2, MAST1, MAT2B, MATK, MBD3, MBNL2, MBNL3, MBOAT2, MCAT, MCF2L, MCHR1, MCUR1, MDN1, MED13L, MED14, MED16, MED18, MED25, MEGF11, MEGF6, MEI1, MEIS1, MEIS3, MEP1B, METAP2, METTL21C, METTL23, METTL25, METTL26, MEX3D, MFSD11, MFSD12, MGAT3, MGAT5B, MICOS13, MIEF1, MIF4GD, MISP, MISP3, MKNK2, MKRN1, MLEC, MLF2, MLXIP, MNAT1, MOB3A, MORN3, MOSPD1, MPHOSPH9, MPND, MPPED1, MRAS, MRGBP, MRI1, MROH8, MRPL28, MRPL3, MRPL42, MRPL51, MRPL54, MRPL58, MRPS22, MRPS7, MRTFA, MSH2, MSH6, MSI1, MSL2, MSMO1, MTCL2, MTFMT, MTG2, MTIF2, MTNR1A, MTRFR, MVK, MXRA7, MYDGF, MYF5, MYLIP, MYO15B, MYO16, MYO1H, MYO5B, MYT1, MYT1L, NAA25, NACC1, NAF1, NALCN, NALF1, NANOG, NANOGNB, NANOGP8, NANOS3, NAPA, NAV3, NBAS, NCAPD2, NCK1, NCKAP1, NCLN, NCOA1, NCOR2, NDP, NDRG3, NDRG4, NDUFA12, NDUFB2, NDUFB7, NDUFS7, NEDD1, NEDD9, NEIL3, NEK1, NEK11, NELL1, NEUROD1, NFAM1, NFATC3, NFIC, NFIX, NFKBID, NFU1, NKAIN4, NLRC5, NME4, NME9, NMNAT1, NMNAT3, NMRK2, NOL10, NOL4, NOL9, NOP2, NOP53, NOPCHAP1, NOS1, NOTCH3, NOTO, NOXA1, NPAS1, NPBWR2, NPHP3, NPHP4, NPHS1, NPPA, NPTXR, NR1H4, NR2C1, NRTN, NRXN1, NT5C1B, NTF3, NTN4, NTN5, NTSR1, NUAK1, NUCB1, NUDC, NUDCD2, NUP153, NUP35, NUP50, NUP85, NUTF2, OAS3, OASL, OAZ1, OAZ2, ODAD1, OGFOD2, OGFR, ONECUT3, OPA3, OPRD1, OPRL1, OR1I1, OR7A10, OR7A17, OR7C1, ORAI1, ORC3, OSBPL2, OTOGL, OTOP2, OTOP3, OXGR1, P2RX4, P2RX7, PABIR2, PACSIN2, PAFAH2, PAH, PAIP2B, PAK1IP1, PALLD, PALM, PALM3, PAQR9, PARK7, PARP16, PARVB, PAWR, PCCA, PCCB, PCID2, PCNX4, PCOLCE2, PCSK2, PCSK4, PCYOX1, PDCD7, PDE1A, PDGFB, PDIA2, PDIA6, PDIK1L, PDLIM3, PEAK3, PEPD, PER3, PEX13, PEX14, PEX5, PGAP6, PGD, PGLYRP1, PGLYRP2, PGS1, PHACTR1, PHACTR3, PHACTR4, PHAF1, PHETA2, PHF21B, PHF5A, PHF6, PIANP, PIAS1, PIAS4, PIF1, PIGQ, PIGV, PIK3CB, PIK3CD, PIK3R4, PIP5K1C, PITPNM2, PIWIL1, PKDREJ, PKN1, PLA2G1B, PLA2G4C, PLAC1, PLBD2, PLEKHA4, PLEKHG6, PLIN3, PLIN4, PLIN5, PLK5, PLOD1, PLOD2, PLPPR3, PLSCR2, PLSCR4, PMIS2, PMM1, PNMA8C, POC1B, PODNL1, POLR1F, POLR2C, POLR2E, POLR3B, POLR3H, POLRMT, POP5, PPARA, PPDPF, PPFIA2, PPM1A, PPP1CC, PPP1R12A, PPP1R13L, PPP1R15A, PPP1R16B, PPP1R1C, PPP2R3A, PPP2R5E, PPP3R1, PPP5C, PPTC7, PRDM16, PRDX2, PRIMPOL, PRKACA, PRKCE, PRKCH, PRKD2, PRODH2, PROZ, PRPF6, PRPSAP1, PRR5, PRR5-ARHGAP8, PRSS54, PRSS57, PRTN3, PSENEN, PSKH1, PSMD9, PSME4, PTAFR, PTGIR, PTK6, PTOV1, PTPN11, PTPRQ, PTPRS, PTPRU, PTTG1, PUM2, PUS10, PVALEF, PWP1, PWWP2A, PXDN, PXN, PXYLP1, QRICH2, QSOX2, R3HDM4, RAB11A, RAB11FIP3, RAB11FIP5, RAB1A, RAB35, RAB37, RAB40C, RAB6B, RAB8B, RAD23A, RAD51AP2, RALGAPA2, RALGAPB, RANBP10, RANBP9, RANGAP1, RAPGEF5, RARS2, RASA2, RASAL3, RASIP1, RBBP8NL, RBBP9, RBFOX3, RBL1, RBM19, RBM24, RBM42, RBP2, RBP5, RBP7, RBPMS2, RBX1, RECQL5, REEP6, RERE, REXO1, RFLNA, RFX1, RFX4, RGS11, RGS19, RHBDF2, RHOF, RHOJ, RHPN2, RIBC2, RIC8B, RILPL1, RILPL2, RIN2, RNASEH2A, RNF10, RNF125, RNF126, RNF138, RNF144A, RNF144B, RNF157, RNF182, RNF207, RNF213, RNF34, RNF7, RNFT2, RNGTT, ROCK2, RORA, RPA2, RPH3A, RPL6, RPLP0, RPN2, RPRD1B, RPS15, RPS19BP1, RPTOR, RRAD, RRAGD, RRBP1, RRM2, RSAD2, RSPH6A, RSRC2, RSRP1, RTBDN, RTEL1, RTL6, RTN1, RTN2, RTN4, RUVBL2, RWDD4, RYK, S1PR4, SACK1D, SACK1F, SAE1, SAFB, SAFB2, SAMD10, SANBR, SAP30BP, SART3, SBNO1, SBNO2, SBSN, SCAMP4, SCARB1, SCN1B, SCNN1A, SDHAF1, SDK2, SDSL, SEC14L1, SEC16A, SELENOW, SEMA6B, SEPTIN9, SERHL2, SERTAD2, SETD1B, SF3A2, SFN, SFXN5, SGPP1, SGSH, SGSM3, SGTA, SH2B3, SH3GL1, SH3RF1, SHC2, SHD, SIGLEC11, SIRAL2, SIRT4, SIRT5, SIX1, SIX2, SIX4, SLC12A4, SLC15A4, SLC16A5, SLC17A9, SLC1A5, SLC1A6, SLC24A1, SLC24A3, SLC25A17, SLC25A19, SLC25A33, SLC25A36, SLC25A4, SLC26A11, SLC2A14, SLC2A4RG, SLC2A5, SLC32A1, SLC35G2, SLC37A3, SLC38A10, SLC38A6, SLC39A11, SLC39A3, SLC41A2, SLC5A8, SLC66A3, SLC6A5, SLC7A10, SLC7A6, SLC8A2, SLC8B1, SLC9A1, SLC9A5, SLC9A9, SLC9D1, SLCO2A1, SLCO4A1, SLITRK5, SLITRK6, SLU7, SMAD2, SMAD3, SMAD7, SMC1B, SMIM13, SMIM24, SMIM31, SMIM45, SMIM8, SMPD3, SNAPC1, SNRNP35, SNU13, SNX14, SNX25, SNX5, SOCS3, SOCS5, SORBS2, SPCS3, SPOCK3, SPPL2B, SPPL3, SPR, SPRING1, SPSB1, SPSB4, SPTBN1, SRBD1, SRC, SREBF2, SRMS, SRP68, SRPRB, SRSF12, SRSF4, SRSF9, SS18L1, ST13, ST3GAL1, ST6GALNAC1, ST6GALNAC2, STAB2, STAG1, STAP2, STEAP1B, STK11, STK24, STMN1, STMN3, STMND1, STON1-GTF2A1L, STOX2, STRN4, STX10, SUDS3, SULT2A1, SULT2B1, SUMO2, SVOP, SYCE2, SYCP2, SYCP2L, SYF2, SYMPK, SYNE4, SYNGR1, SYNGR2, SYT1, SYT16, SYTL1, TAB1, TAB3, TAF12, TAF1B, TAF4, TAOK3, TAPBPL, TARDBP, TBC1D16, TBC1D17, TBC1D22A, TBC1D7, TBCB, TBXAS1, TCEA2, TCF20, TCF3, TCFL5, TCTN2, TDRD12, TECR, TEF, TEKTL1, TEN1, TENM3, TENT5B, TEPSIN, TEX30, TFDP1, TFDP2, TG, TGDS, TGFA, TGM2, THAP8, THOP1, TIA1, TICAM1, TIMCC, TIMM13, TIMP2, TIPE1, TIPIN, TJP3, TK1, TKTL2, TLE2, TLE5, TLE6, TLL1, TLN2, TLR3, TM9SF2, TMA16, TMC6, TMC8, TMCC3, TMED2, TMEM108, TMEM116, TMEM120B, TMEM132B, TMEM132C, TMEM132D, TMEM143, TMEM147, TMEM14B, TMEM14C, TMEM160, TMEM170B, TMEM192, TMEM200B, TMEM222, TMEM233, TMEM235, TMEM255B, TMEM94, TMIGD2, TMPO, TMPRSS9, TMTC2, TMTC3, TNFRSF13C, TNFRSF1A, TNFRSF8, TNFRSF9, TNPO2, TNRC6B, TNRC6C, TOB2, TOMM22, TOPBP1, TPCN1, TPD52L2, TPGS1, TPI1, TPMT, TPP2, TPRX1, TPRX2, TRAF2, TRAFD1, TRAPPC12, TRAPPC8, TRIM42, TRIM47, TRIM60, TRIM61, TRIM65, TRIM75, TRIP4, TRIR, TRMT1, TRMU, TRNAU1AP, TRNP1, TRPC1, TRPV4, TSKS, TSNAXIP1, TTC1, TTC34, TTC38, TTC7A, TTI1, TTLL1, TTR, TUBGCP3, TULP2, TWIST1, TXNRD1, U2SURP, UBALD2, UBC, UBE2E3, UBE2J1, UBE2N, UBE2O, UBE4B, UBN2, UBXN2A, UBXN6, UCKL1, UFSP2, UGGT2, UGP2, UHRF1, UNC119B, UNC13D, UNG, UNK, UPK1A, UPK3A, UQCR11, USH1G, USP3, USP34, USP36, USP44, USP5, USP9X, UTS2, VAMP1, VCF1, VEGFC, VEZT, VPS13C, VPS13D, VPS33A, VPS37B, VSIG10, VSTM2L, VWF, WASF2, WBP2, WDCP, WDPCP, WDR17, WDR18, WDR35, WDR62, WDR88, WDR89, WDTC1, WIZ, WNT7B, WRAP73, WSB2, WSCD2, WWC2, XPNPEP3, XPO1, XRCC6, XRN1, XRN2, YJU2, YJU2B, YTHDF1, YTHDF2, YWHAQ, ZBED8, ZBTB32, ZBTB38, ZBTB46, ZBTB7C, ZC3H11D, ZC3H4, ZC3H7B, ZC3HAV1, ZCCHC8, ZDHHC18, ZFAT, ZFR2, ZGPAT, ZNF114, ZNF30, ZNF333, ZNF384, ZNF44, ZNF442, ZNF443, ZNF490, ZNF536, ZNF541, ZNF554, ZNF555, ZNF556, ZNF563, ZNF564, ZNF565, ZNF57, ZNF609, ZNF638, ZNF664, ZNF709, ZNF77, ZNF791, ZNF792, ZNF804A, ZNRF4, ZSWIM4, ZWILCH

Column: 41467_2019_12174_MOESM8_ESM.xlsx-Sheet3-Unnamed_4
Caption: Using the above strategy, we detected 17,000 candidate ASSVs after the filtering (Methods), including 13,**4**  Supplementary Data 4
Genes (1575): A4GALT, AACS, AADACL3, AADACL4, AAK1, AANAT, ABCB5, ABCB9, ABCC4, ABHD16B, ABHD17A, ABTB3, ACACB, ACAD10, ACAD11, ACADS, ACO2, ACOT7, ACOX1, ACP3, ACRBP, ACSL1, ACSM4, ACSS3, ACTR5, ACTR6, ACYP2, ADAM17, ADAM29, ADAMTSL5, ADCK2, ADCY3, ADD2, ADGRE2, ADGRE3, ADGRE5, ADGRG3, ADGRG5, ADGRL1, ADIG, ADPRHL1, ADRA1B, ADSL, ADTRP, AFMID, AFTPH, AGPAT2, AGTRAP, AHDC1, AJAP1, AKAP8, AKAP8L, AKIRIN2, ALDH1L2, ALDH2, ALKBH6, ALLC, ALMS1, AMDHD1, ANAPC13, ANAPC5, ANAPC7, ANKRD13A, ANKRD24, ANKRD27, ANKRD37, ANKRD6, ANKS1B, ANO2, ANO4, ANO5, ANTXR1, ANXA10, ANXA4, AP2A1, AP2S1, AP3D1, APAF1, APBA3, APC2, APELA, APLF, APLP1, APOBEC1, APOBEC3A, APOBEC3C, APOBEC3D, APOBEC3G, APOBEC3H, ARFGAP1, ARFGAP3, ARGLU1, ARHGAP25, ARHGAP33, ARHGAP35, ARHGAP40, ARHGAP8, ARID1A, ARID3A, ARL2BP, ARMC7, ARMC8, ARPC3, ARRDC5, ASAP2, ASB5, ASF1B, ASXL3, ATCAY, ATF5, ATP10B, ATP11A, ATP1B3, ATP2A2, ATP2B1, ATP2C1, ATP4A, ATP4B, ATP5F1D, ATP5PD, ATP6V0A2, ATP6V0A4, ATP6V0D1, ATP6V1C2, ATP6V1E2, ATP8B3, ATR, ATXN1, ATXN10, ATXN2, AXIN1, AZU1, B3GNT4, B4GALT6, BACH2, BAIAP2, BAX, BBC3, BCL7A, BEST2, BFSP1, BFSP2, BHLHE23, BICDL1, BICRA, BIK, BIRC5, BIVM, BLCAP, BLTP3B, BPI, BRAF, BRD4, BRI3BP, BRME1, BSG, BSPH1, BTBD2, C12orf42, C12orf75, C12orf76, C13orf46, C14orf39, C19orf53, C1D, C1QTNF1, C1QTNF2, C1R, C1RL, C1S, C1orf167, C2orf42, C5AR1, C5AR2, C6orf52, CA11, CA6, CABLES2, CABP1, CABP5, CACNA1A, CACNA1I, CACTIN, CALR, CAMKK2, CAMTA1, CANT1, CAP2, CAPN15, CAPNS1, CARD14, CARD8, CARS2, CASK, CASKIN2, CASP14, CASP3, CASP8AP2, CASZ1, CATSPERD, CBFB, CBR4, CBX7, CBY1, CC2D1A, CCDC102A, CCDC110, CCDC134, CCDC175, CCDC178, CCDC187, CCDC40, CCDC59, CCDC60, CCDC62, CCDC63, CCDC8, CCDC85A, CCDC9, CCDC92, CCER1, CCL17, CCNG1, CCNJL, CCT4, CCT7, CD163, CD163L1, CD22, CD27, CD300A, CD300LF, CD4, CD9, CDC34, CDH11, CDH26, CDH4, CDH8, CDK17, CDK2AP1, CDKN2AIP, CDPF1, CDR2L, CDV3, CEBPA, CEBPG, CELF5, CELSR1, CENPO, CENPS, CENPU, CEP104, CEP131, CEP290, CEP63, CEP70, CEP83, CEP89, CERK, CERKL, CETP, CFAP206, CFAP251, CFAP263, CFAP54, CFAP61, CFAP97, CHADL, CHAF1A, CHD4, CHD5, CHMP6, CHRNA4, CHST11, CHST8, CILP, CIMAP1D, CIROZ, CIT, CKM, CLCN3, CLCN6, CLDN10, CLDN22, CLEC17A, CLEC2L, CLEC4C, CLHC1, CLIP1, CLIP3, CLN6, CLPX, CLSTN1, CLSTN2, CLYBL, CMKLR1, CNN2, COL20A1, COL4A2, COL6A5, COL6A6, COL9A3, COLEC11, COMMD1, COPS7A, COQ5, CORO1C, CORO2B, COX6A1, COX6B1, CPE, CPNE4, CPSF3, CRADD, CREB3L3, CRX, CRY1, CSDC2, CSNK1G1, CSNK1G2, CTCF, CTIF, CTNNBIP1, CTNNBL1, CUL4A, CUX2, CYB5R3, CYGB, CYP4F12, CYP4F22, CYP4F3, CYP4F8, CYP4V2, CYTH1, CYTH2, DAAM1, DACT3, DAND5, DAOA, DAPK2, DAPK3, DAZAP1, DBR1, DCDC2C, DCN, DCUN1D2, DDX1, DDX17, DDX28, DDX39A, DDX55, DECR2, DEK, DENND2A, DENND4A, DENR, DEPDC4, DESI1, DFFB, DHDH, DHPS, DHRS3, DHX34, DHX35, DHX37, DIABLO, DIDO1, DIRAS1, DISP3, DMC1, DMD, DMKN, DNAH10, DNAH11, DNAH17, DNAI2, DNAJB1, DNAJB7, DNAJC10, DNAJC11, DNAJC13, DNAJC3, DNAJC5, DNAJC8, DNASE2, DOCK9, DOHH, DOT1L, DPEP2, DPP7, DPP8, DPP9, DPPA3, DPY19L3, DRC10, DSC1, DSC2, DSG1, DSG2, DSG3, DSG4, DSN1, DTD1, DTNA, DTNBP1, DUS2, DUS3L, DUSP19, DUSP6, DYM, DYNLL1, DYSF, DZANK1, DZIP1, DZIP1L, E2F6, E2F7, EBI3, EEA1, EFCAB6, EFNA2, EFNB2, EHBP1, EHD2, EIF2B1, EIF4A3, ELOVL2, ELSPBP1, EML2, EMP3, ENDOV, ENGASE, ENO1, ENO2, ENPP6, ENPP7, ENTHD1, EP300, EPB41, EPHB1, EPHX3, EPYC, ERCC1, ERCC2, ERCC5, ERLEC1, ERP29, ESPN, ESRP2, EVPL, EXD3, EXOC3L2, EXOC6B, EXOC7, EXOSC10, EYA3, F10, F11, F7, FABP6, FAIM, FAM149A, FAM222A, FAM227A, FAM234A, FAM76A, FAM8A1, FARP1, FARSA, FAT1, FBF1, FBLN1, FBXL16, FBXO11, FBXO2, FBXO41, FBXW8, FBXW9, FEM1A, FEM1B, FERD3L, FFAR3, FGD6, FGF14, FGF21, FGF22, FGR, FHOD1, FKRP, FOXA3, FOXJ1, FRZB, FSD1, FSHR, FSTL3, FSTL5, FTO, FUT2, FUT6, FUZ, FXYD5, FXYD7, FZR1, GAA, GABRA1, GABRA6, GABRB2, GABRG2, GADD45GIP1, GALK1, GALNT7, GALNT8, GALNTL6, GALR2, GAMT, GAPDHS, GAREM1, GAS2, GAS2L3, GAS6, GATA5, GATC, GCDH, GCN1, GCNT2, GET3, GFOD1, GFOD2, GFPT1, GGA3, GHRH, GID8, GIPC1, GIPC3, GIPR, GIT2, GJA10, GK, GK5, GLT1D1, GLT8D2, GLTP, GMCL1, GMEB1, GMEB2, GMPR, GNA11, GNA15, GNB3, GNG7, GNG8, GPATCH1, GPATCH3, GPC3, GPC4, GPC5, GPC6, GPHB5, GPM6A, GPN2, GPR135, GPR157, GPR18, GPR34, GPR42, GPX4, GRAMD1A, GRAMD4, GRAP2, GRB2, GRHL1, GRIN2C, GRIN2D, GRIN3B, GRK1, GRTP1, GRWD1, GTF2H3, GTSE1, GYS1, GZMM, H3-3B, HACD3, HACL2, HAL, HAMP, HAUS5, HCAR1, HCAR3, HCFC2, HCN2, HCST, HDAC9, HDGFL2, HECTD4, HERC1, HID1, HIF1A, HIF3A, HIP1R, HIPK2, HIVEP1, HMG20B, HMGN2, HMMR, HNF1A, HOOK2, HPCAL1, HPD, HPF1, HPN, HPRT1, HRH3, HRK, HS6ST2, HS6ST3, HSD11B1L, HSPB6, HSPB8, HVCN1, ICMT, IFT56, IFT81, IGDCC3, IGDCC4, IGFL1, IGFL2, IGFL3, IGFL4, IGSF1, IL1RAPL1, IL20RB, IL27RA, IL40, IL4I1, INAFM1, ING4, INTS14, IPO5, IQCH, IRF2, IRF2BP1, ITGA11, ITGA4, ITGB1BP1, ITGB4, ITGBL1, ITPRID2, ITSN2, JARID2, JKAMP, JMJD6, JPT1, JSRP1, KCNA6, KCNAB2, KCNH5, KCNK12, KCNQ2, KCNS3, KCTD19, KCTD2, KDELR1, KDF1, KDM1B, KDM2B, KDM4B, KDM7A, KERA, KHDRBS3, KIAA0930, KIAA1549, KIAA1755, KIDINS220, KIF13A, KIF16B, KIF1B, KISS1R, KITLG, KLHL14, KLHL2, KLHL21, KLHL29, KLKB1, KLRG2, KMT5A, KNTC1, KPTN, KRTDAP, KSR2, KY, L3HYPDH, L3MBTL2, LAMA5, LAMP1, LBP, LCA5L, LCAT, LDAH, LDLRAP1, LGI4, LIG1, LIN7A, LINGO3, LIPG, LLGL2, LMNB2, LMTK1, LMTK3, LONP1, LPAR5, LPCAT3, LPIN1, LRFN3, LRG1, LRP2BP, LRRC23, LRRC36, LRRC43, LRRC9, LRTM3, LSM14B, LSM7, LSR, LTA4H, LTBR, LUC7L2, LUM, LZIC, MAD2L2, MADCAM1, MAG, MAGEB1, MAK, MAMSTR, MAN1C1, MAN2B1, MANBAL, MAOA, MAOB, MAP2K1, MAP2K2, MAP2K5, MAP3K7, MAPKAPK5, MARCHF1, MARK4, MASP2, MAST1, MAT2B, MATK, MBD3, MBNL2, MBNL3, MBOAT2, MCAT, MCF2L, MCHR1, MCUR1, MDN1, MED13L, MED14, MED16, MED18, MED25, MEGF11, MEGF6, MEI1, MEIS1, MEIS3, MEP1B, METAP2, METTL21C, METTL23, METTL25, METTL26, MEX3D, MFSD11, MFSD12, MGAT3, MGAT5B, MICOS13, MIEF1, MIF4GD, MISP, MISP3, MKNK2, MKRN1, MLEC, MLF2, MLXIP, MNAT1, MOB3A, MORN3, MOSPD1, MPHOSPH9, MPND, MPPED1, MRAS, MRGBP, MRI1, MROH8, MRPL28, MRPL3, MRPL42, MRPL51, MRPL54, MRPL58, MRPS22, MRPS7, MRTFA, MSH2, MSH6, MSI1, MSL2, MSMO1, MTCL2, MTFMT, MTG2, MTIF2, MTNR1A, MTRFR, MVK, MXRA7, MYDGF, MYF5, MYLIP, MYO15B, MYO16, MYO1H, MYO5B, MYT1, MYT1L, NAA25, NACC1, NAF1, NALCN, NALF1, NANOG, NANOGNB, NANOS3, NAPA, NAV3, NBAS, NCAPD2, NCK1, NCKAP1, NCLN, NCOA1, NCOR2, NDP, NDRG3, NDRG4, NDUFA12, NDUFB2, NDUFB7, NDUFS7, NEDD1, NEDD9, NEIL3, NEK1, NEK11, NELL1, NEUROD1, NFAM1, NFATC3, NFIC, NFIX, NFKBID, NFU1, NKAIN4, NLRC5, NME4, NME9, NMNAT1, NMNAT3, NMRK2, NOL10, NOL4, NOL9, NOP2, NOP53, NOPCHAP1, NOS1, NOTCH3, NOTO, NOXA1, NPAS1, NPBWR2, NPHP3, NPHP4, NPHS1, NPPA, NPTXR, NR1H4, NR2C1, NRTN, NRXN1, NT5C1B, NTF3, NTN4, NTN5, NTSR1, NUAK1, NUCB1, NUDC, NUDCD2, NUP153, NUP35, NUP50, NUP85, NUTF2, OAS3, OASL, OAZ1, OAZ2, ODAD1, OGFOD2, OGFR, ONECUT3, OPA3, OPRD1, OPRL1, OR1I1, OR7A10, OR7A17, OR7C1, ORC3, OSBPL2, OTOGL, OTOP2, OTOP3, OXGR1, P2RX4, P2RX7, PABIR2, PACSIN2, PAFAH2, PAH, PAIP2B, PAK1IP1, PALLD, PALM, PALM3, PAQR9, PARK7, PARP16, PARVB, PAWR, PCCA, PCCB, PCID2, PCNX4, PCOLCE2, PCSK2, PCSK4, PCYOX1, PDCD7, PDE1A, PDGFB, PDIA2, PDIA6, PDIK1L, PDLIM3, PEAK3, PEPD, PER3, PEX13, PEX14, PEX5, PGAP6, PGD, PGLYRP1, PGLYRP2, PGS1, PHACTR1, PHACTR3, PHACTR4, PHAF1, PHETA2, PHF21B, PHF5A, PHF6, PIANP, PIAS1, PIAS4, PIF1, PIGQ, PIGV, PIK3CB, PIK3CD, PIK3R4, PIP5K1C, PITPNM2, PIWIL1, PKDREJ, PKN1, PLA2G1B, PLA2G4C, PLAC1, PLBD2, PLEKHA4, PLEKHG6, PLIN3, PLIN4, PLIN5, PLK5, PLOD1, PLOD2, PLPPR3, PLSCR2, PLSCR4, PMIS2, PMM1, PNMA8C, POC1B, PODNL1, POLR1F, POLR2C, POLR2E, POLR3B, POLR3H, POLRMT, POP5, PPARA, PPDPF, PPFIA2, PPM1A, PPP1CC, PPP1R12A, PPP1R13L, PPP1R15A, PPP1R16B, PPP1R1C, PPP2R3A, PPP2R5E, PPP3R1, PPP5C, PPTC7, PRDM16, PRDX2, PRIMPOL, PRKACA, PRKCE, PRKCH, PRKD2, PRODH2, PROZ, PRPF6, PRPSAP1, PRR5, PRR5-ARHGAP8, PRSS54, PRSS57, PRTN3, PSENEN, PSKH1, PSMD9, PSME4, PTAFR, PTGIR, PTK6, PTOV1, PTPN11, PTPRQ, PTPRS, PTPRU, PTTG1, PUM2, PUS10, PVALEF, PWP1, PWWP2A, PWWP3A, PXDN, PXN, PXYLP1, QRICH2, QSOX2, R3HDM4, RAB11A, RAB11FIP3, RAB11FIP5, RAB1A, RAB35, RAB37, RAB40C, RAB6B, RAB8B, RAD23A, RAD51AP2, RALGAPA2, RALGAPB, RANBP10, RANBP9, RANGAP1, RAPGEF5, RARS2, RASA2, RASAL3, RASIP1, RBBP8NL, RBBP9, RBFOX3, RBL1, RBM19, RBM24, RBM42, RBP2, RBP5, RBP7, RBPMS2, RBX1, RECQL5, REEP6, RERE, REXO1, RFX1, RFX4, RGS11, RGS19, RHBDF2, RHOF, RHOJ, RHPN2, RIBC2, RIC8B, RILPL1, RILPL2, RIN2, RNASEH2A, RNF10, RNF125, RNF126, RNF138, RNF144A, RNF144B, RNF157, RNF182, RNF207, RNF213, RNF34, RNF7, RNFT2, RNGTT, ROCK2, RORA, RPA2, RPH3A, RPL6, RPLP0, RPN2, RPRD1B, RPS15, RPS19BP1, RPTOR, RRAD, RRAGD, RRBP1, RSAD2, RSPH6A, RSRC2, RSRP1, RTBDN, RTEL1, RTL6, RTN1, RTN2, RTN4, RUVBL2, RWDD4, RYK, S1PR4, SACK1D, SACK1F, SAE1, SAFB, SAFB2, SAMD10, SANBR, SAP30BP, SART3, SBNO1, SBNO2, SBSN, SCAMP4, SCARB1, SCN1B, SCNN1A, SDHAF1, SDK2, SDSL, SEC14L1, SEC16A, SELENOW, SEMA6B, SEPTIN9, SERHL2, SERTAD2, SETD1B, SF3A2, SFN, SFXN5, SGPP1, SGSH, SGSM3, SGTA, SH2B3, SH3GL1, SH3RF1, SHC2, SHD, SIGLEC11, SIRAL2, SIRT4, SIRT5, SIX1, SIX2, SIX4, SLC12A4, SLC15A4, SLC16A5, SLC17A9, SLC1A5, SLC1A6, SLC24A1, SLC24A3, SLC25A17, SLC25A19, SLC25A33, SLC25A36, SLC25A4, SLC26A11, SLC2A14, SLC2A4RG, SLC2A5, SLC32A1, SLC35G2, SLC37A3, SLC38A10, SLC38A6, SLC39A11, SLC39A3, SLC41A2, SLC5A8, SLC66A3, SLC6A5, SLC7A10, SLC7A6, SLC8A2, SLC8B1, SLC9A1, SLC9A5, SLC9A9, SLC9D1, SLCO2A1, SLCO4A1, SLITRK5, SLITRK6, SLU7, SMAD2, SMAD3, SMAD7, SMC1B, SMIM13, SMIM24, SMIM31, SMIM44, SMIM45, SMIM8, SMPD3, SNAPC1, SNRNP35, SNU13, SNX14, SNX25, SNX5, SOCS3, SOCS5, SORBS2, SPCS3, SPOCK3, SPPL2B, SPPL3, SPR, SPRING1, SPSB1, SPSB4, SPTBN1, SRBD1, SRC, SREBF2, SRMS, SRP68, SRPRB, SRSF12, SRSF4, SRSF9, SS18L1, ST13, ST3GAL1, ST6GALNAC1, ST6GALNAC2, STAB2, STAG1, STAP2, STEAP1B, STK11, STK24, STMN1, STMN3, STMND1, STON1-GTF2A1L, STOX2, STRN4, STX10, SUDS3, SULT2A1, SULT2B1, SUMO2, SVOP, SYCE2, SYCP2, SYCP2L, SYF2, SYMPK, SYNE4, SYNGR1, SYNGR2, SYT1, SYT16, SYTL1, TAB1, TAB3, TAF12, TAF1B, TAF4, TAOK3, TAPBPL, TARDBP, TBC1D16, TBC1D17, TBC1D22A, TBCB, TBXAS1, TCEA2, TCF20, TCF3, TCFL5, TCTN2, TDRD12, TECR, TEF, TEKTL1, TEN1, TENM3, TENT5B, TEPSIN, TEX30, TFDP1, TFDP2, TG, TGDS, TGFA, TGM2, THAP8, THOP1, TIA1, TICAM1, TIMCC, TIMM13, TIMP2, TIPE1, TIPIN, TJP3, TK1, TKTL2, TLE2, TLE5, TLE6, TLL1, TLN2, TLR3, TM9SF2, TMA16, TMA7B, TMC6, TMC8, TMCC3, TMED2, TMEM108, TMEM116, TMEM120B, TMEM132B, TMEM132C, TMEM132D, TMEM143, TMEM147, TMEM14B, TMEM14C, TMEM160, TMEM170B, TMEM192, TMEM200B, TMEM222, TMEM233, TMEM235, TMEM255B, TMEM94, TMIGD2, TMPO, TMPRSS9, TMTC2, TMTC3, TNFRSF13C, TNFRSF1A, TNFRSF8, TNFRSF9, TNPO2, TNRC6B, TNRC6C, TOB2, TOMM22, TOPBP1, TPCN1, TPD52L2, TPGS1, TPI1, TPMT, TPP2, TPRX1, TPRX2, TRAF2, TRAFD1, TRAPPC12, TRAPPC8, TRIM42, TRIM47, TRIM60, TRIM61, TRIM65, TRIM75, TRIP4, TRIR, TRMT1, TRMU, TRNAU1AP, TRNP1, TRPC1, TRPV4, TSKS, TSNAXIP1, TTC1, TTC34, TTC38, TTC7A, TTI1, TTLL1, TTR, TUBGCP3, TULP2, TWIST1, TXNRD1, U2SURP, UBALD2, UBC, UBE2E3, UBE2J1, UBE2N, UBE2O, UBE4B, UBN2, UBXN2A, UBXN6, UCKL1, UFSP2, UGGT2, UGP2, UHRF1, UNC119B, UNC13D, UNG, UNK, UPK1A, UPK3A, UQCR11, USH1G, USP3, USP34, USP36, USP44, USP5, USP9X, UTS2, VAMP1, VCF1, VEGFC, VEZT, VPS13C, VPS13D, VPS33A, VPS37B, VSIG10, VSTM2L, VWF, WASF2, WBP2, WDCP, WDPCP, WDR17, WDR18, WDR35, WDR62, WDR88, WDR89, WDTC1, WIZ, WNT7B, WRAP73, WSB2, WSCD2, WWC2, XPNPEP3, XPO1, XRCC6, XRN1, XRN2, YJU2, YJU2B, YTHDF1, YTHDF2, YWHAQ, ZBED8, ZBTB32, ZBTB38, ZBTB46, ZBTB7C, ZC3H11D, ZC3H4, ZC3H7B, ZC3HAV1, ZCCHC8, ZDHHC18, ZFAT, ZFR2, ZGPAT, ZNF114, ZNF30, ZNF333, ZNF384, ZNF44, ZNF442, ZNF443, ZNF490, ZNF536, ZNF541, ZNF554, ZNF555, ZNF556, ZNF563, ZNF564, ZNF565, ZNF57, ZNF609, ZNF638, ZNF664, ZNF709, ZNF77, ZNF791, ZNF792, ZNF804A, ZNRF4, ZSWIM4, ZWILCH
